Source: Rummagene, which extracts columns of genes from supplementary tables. Genes are given as human symbols even where the study used another organism, and not in the table's order.

Genes (23): ARC BMP4 CDKN1A CDKN1B CDKN1C CYP26A1 CYP26B1 CYP26C1 FGFR3 HES5 KRT17 NPPA NPPB NPPC RASD1 RRAD SHOX2 SOX18 SOX5 SOX6 SOX8 SOX9 VGF
Column: fgene-12-688808.nxml--Gene
Caption: genes (Figure 1B) and the additional 12 genes from the literature are summarized in **Table 1**  Genes selected for validationARCBMP4CDKN1ACDKN1BCDKN1CCYP26A1CYP26B1CYP26C1FGFR3HES5KRT17NPPANPPBNPPCRASD1RRADSHOX2SOX5SOX6SOX8SOX9SOX18VGF

Paper: PMC8191631
